Gene lists read by software from the paper's tables and supplementary files (Rummagene). Names were converted to human gene symbols, whatever the organism studied; row order is not kept.

Genes (7): ATP13A5, CYP4F12, GAPDH, LRTM2, MAFA, SPDYC, TNN
Column: medi-104-e42076.nxml-Table_2-Gene_symbol

Genes (204): ABCA1, ACP3, ADAM10, ADRB3, AGER, AGT, AHCY, AKT1, ANXA5, APP, AQP5, AQP8, AR, ATP2A3, ATR, CA2, CACNA1H, CALR, CASP3, CAT, CBS, CCAR2, CCL2, CCL5, CCN1, CCND1, CCR2, CD36, CD40LG, CD44, CD47, CDH1, CDK20, CDKN1A, CDO1, CFTR, COX5A, CP, CPQ, CS, CSN1S1, CTH, CTLA4, CX3CR1, CXCL10, CXCL8, CXCR2, CYCS, CYP19A1, CYP1A1, CYP1A2, CYP1B1, CYP2A13, CYP2A6, CYP2A7, CYP2B6, CYP2C18, CYP2C19, CYP2C8, CYP2C9, CYP2D6, CYP2E1, CYP2F1, CYP2J2, CYP2S1, CYP3A4, CYP3A43, CYP3A5, CYP3A7, CYP4B1, CYP4X1, CYP4Z1, EGF, EIF2AK3, ELAVL1, ELN, EPAS1, EPO, ESR2, ETHE1, F2RL3, FCGBP, FOXO1, G6PD, GAPDH, GCLC, GLO1, GOT1, GPBAR1, GSK3B, GSR, GSTA1, GSTM1, GSTT1, GUCY1A2, H6PD, HBG2, HIF1A, HINT1, HMOX1, HSP90AA1, HSPG2, ICAM1, IL10, IL1B, IL6, ITPR1, ITPR2, KCND2, KCNJ11, KCNJ5, KDR, KEAP1, KLK3, KRAS, LEP, LIAS, LIF, LOC102724560, LTF, MAOB, MAP2K1, MAPK1, MAPK14, MAPK3, MAPK8, MAPT, MOCS3, MPO, MPST, MT-CYB, MTHFR, MTOR, MTRR, NAMPT, NFE2L2, NFKB1, NGB, NLRP3, NOS1, NOS2, NOS3, NOX1, NOX4, NQO1, NR1H4, ODC1, OPRM1, OTUB1, P4HB, PARP1, PC, PGRMC1, PHLDA1, PIK3CB, PINK1, PLA2G7, PPP1CA, PRKCB, PRKG1, PRKN, PROS1, PTEN, PTGS2, PTPN1, QARS1, RAC1, RB1, RELA, ROCK1, ROCK2, RPS3, RYR1, SCN5A, SELENBP1, SHC1, SIRT1, SLC7A11, SOD1, SP1, SQOR, SULT1A1, SULT1A3, SUMF1, SUOX, TAC1, TFEB, TFF3, TGFA, TGFB3, TIMP1, TMT1B, TNF, TP53, TRADD, TRMU, TRPA1, TST, TSTD1, TXN, VEGFA, VIM, XRCC1, YY1
Column: medi-104-e42076-s001.xlsx-Sheet1-Table_S1_The_details_of_282_HSRGs_obtained_from_the_GeneCards_database

Genes (44): ATP13A5, C4A, C4B, CAPN8, CCNE2, CDH1, CECR2, CFB, CITED4, CKAP2L, CLIC6, CPLX2, CXCL14, CYP21A2, CYP4A11, CYP4F12, DIRAS3, KIAA0319, LRG1, LRTM2, MAFA, MCM10, MMP1, NAT16, NEK10, ONECUT2, ORC6, PHYHD1, PLD4, PLEKHA4, PRR11, PTPRT, PYDC1, SACK1D, SLC1A1, SLC40A1, SPDYC, ST8SIA6, TFF1, TMEM151A, TNN, VGF, VSIG10L2, XK
Column: medi-104-e42076-s004.xlsx-Sheet1-Table_S3_The_details_of_56_prognostic_DEGs_identified_from_the_comparison_of_C1_and_C2_subtypes

Paper: PMC11977702
